Paper: PMC4738055
Gene lists read by software from the paper's tables and supplementary files (Rummagene). Names were converted to human gene symbols, whatever the organism studied; row order is not kept.

Column: v1.xml-Table_2-MR
Genes (6): TFDP1 ATF5 NFYB HMGA1 FLT3LG FOXM1
